Paper: PMC10023328
Source: Rummagene, which extracts columns of genes from supplementary tables. Genes are given as human symbols even where the study used another organism, and not in the table's order.

Column: v1.xml-Table_2-Gene
Genes (11): AVPR1B DOK6 FOXK1 HOOK2 LMTK2 OBI1 S100A14 TACC2 TRPC5 UBAP2L ZSCAN23

Column: v1.xml-Table_3-Genes
Genes (9): AVPR1B DOK6 FOXK1 HOOK2 LMTK2 OBI1 S100A14 TACC2 ZSCAN23

Column: v1.xml-Table_4-UCSC_RefGene_Name
Genes (10): CALM3 CRKL FASN IKBKB INPP5A INPPL1 PHKG2 PIK3CA PRKACA TRIP10

Column: v1.xml-Table_5-gene
Genes (6): DNAJC15 FHIT LDAH MX2 NUDT13 SPATC1L
